Paper: PMC9313499 (part 2 of 3)
Source: Rummagene, which extracts columns of genes from supplementary tables. Genes are given as human symbols even where the study used another organism, and not in the table's order.

Column: ADVS-9-2105909-s002.xlsx-Table_S4_all_DEGs-Unnamed_15
Caption: much higher collagen type II (COL2) and aggrecan (ACAN) expression (Figure 2e; and Table **S2**)  Supplemental Table 1  Click here for additional data file
Genes (436): GATA5, MAN2A1, NDC1, PRRT3, OR6C1, RCBTB2, KLHL8, GCLC, XKR3, RAD51C, TCF7, ABCB10, OR6B3, MRPL32, VPS18, MEF2A, CHCHD4, MIDN, RAB23, CLCC1, DLX2, CIB1, CCL2, S100A4, DNAJC9, ACRV1, RUFY1, ACTRT1, OR5AC2, ARRDC1, FAM135A, PRSS41, PMM1, NTN4, ARPIN, C5orf46, C12orf56, DCST1, SRARP, CBY3, GLIS3, ZDHHC24, GLDN, IRF2BP2, IDH3G, TNP1, ADRA1A, NKX3-2, ABRA, CST9, CSKMT, EXOC6, RMC1, ATG4B, SOX11, RBM15B, RICTOR, PCSK5, OSTC, CKB, ZBTB22, PKP2, SCRN2, DMAC2L, TRIM39, NAB2, NCOA5, NAA35, CARD8, OR5B17, SSTR2, IER5L, PRKAR1A, CHMP1A, C20orf202, SPIN2B, AP3S2, ZC3H12D, OR8B3, MEIOB, RNASE11, RUMY1, TRAPPC14, CCDC102A, TPGS1, CD248, RNASEL, FAXC, L3MBTL2, WDR81, GPX7, KCNJ6, EPHX4, RND3, NKX2-5, CCDC28B, SUDS3, EFNA2, KRT33B, N4BP2L1, TMEM53, C1orf146, ZBTB48, PLCL1, ADAM33, HACD4, TPRX1, STK3, HYAL2, IFNA16, KCNC1, JOSD1, PCDHGA3, C12orf57, RUNX1, PRAC2, EBNA1BP2, IFT70A, SPAM1, CSNK2A3, KRTAP19-4, MAFB, RAC2, FAM3B, AREL1, CRYBB1, VSTM1, CTRB2, NANS, ZNF425, OR4D11, PPP3R2, ILK, MMP1, F2RL1, CCDC80, OR2A12, RBM11, PYCR1, FLT3, PCNP, SPRY1, PLA2G2E, ALOX12, CCDC54, DARS2, FAM133B, UTP3, FTH1, ROCK1, MIA2, TMEM102, C9orf85, CACNA1C, PPM1B, LDOC1, IER3, PF4, MKKS, TTC34, SPARCL1, TTC9C, NDUFAF5, GRM4, TERB2, SDC2, OIP5, JRKL, TIMP3, GLMP, CLDN22, NPM2, AP3S1, JUNB, IL22, SOD3, NPIPB11, MVP, ITIH1, PFDN4, KCNN1, PLIN2, GCSH, AMZ2, CENPI, MNMIP1, TRIM21, SIGLEC15, FBXO32, RHBDL1, KRTAP6-3, ARMH4, TMEM121, TEKT2, BEND4, LEF1, ESX1, RTL8B, ZNF730, SLC46A3, PAQR7, KCNJ4, NT5C2, NOL12, HADHA, RAD54L2, SYT14, TMEM255A, SLC48A1, SEPHS1, TMEM106C, NEXN, GJD2, LRRC63, LIAT1, TRIM51, FOSL2, MME, MC5R, OSBPL10, FEM1B, SEC22B, KLRG1, MT2A, SLC18A2, RAB18, PAM, PHF5A, WDR31, RPGRIP1, IFI16, STK10, INPP5A, KCNJ15, SLX9, FHOD3, CPD, NDRG4, OSM, H3-3B, POU2F3, TRAPPC12, EEF1G, P2RY4, CHI3L2, PRKCQ, RABGEF1, CAPS, C22orf42, DACH2, SZRD1, AP1S2, LCE2B, TTC24, ZFP2, FNDC11, HOOK1, KRTAP4-3, DNAAF11, RTN4R, PDZD4, C1S, SUPT20HL2, MAGEA3, TMEM51, OR4B1, PTX3, VPS28, FUNDC2, EFEMP2, TMEM145, TNFRSF1A, EMC6, SLC25A52, PABPC4L, RAVER1, UBE2NL, ASAP3, MTERF4, ZBTB9, ZNF572, NANOS1, PLEKHO1, RNF181, PLAAT5, KBTBD12, CCDC177, PRAMEF8, USP1, CHST8, MAPK1IP1L, NT5DC2, LAMP5, JADE3, CDH7, SPIDR, TP53INP2, ZNF320, EPAS1, LRTM3, LIN28B, BMF, GIPC1, STK38L, CLSTN1, CTNNB1, PTK6, TSNAXIP1, PABIR2, CD276, FGF13, C11orf42, SOCS3, HNRNPCL2, RFPL1, SFRP2, UBTF, LILRA4, TRIM31, SP5, NUP133, RPSA2, ANGPTL2, TUBA8, RARS1, RAC1, CCR4, THBS1, PLAC1, CIPC, KCTD5, TMEM186, LARS1, COL9A2, CEP44, UCP1, ENO4, FGF12, ALLC, KIAA0319, CTSD, ADH1A, PLA2G12A, CCDC85B, FOS, RIPOR3, OGN, PRDX2, CLK1, NKAPD1, VSIR, TLL1, APOE, LYPLA2, EPN3, SOX4, OR52N5, SLCO5A1, INPP5B, FGL1, CD68, CENPA, KLHL1, TPBGL, NDUFAF1, RAB12, GEMIN7, CTAGE9, ZNF132, RBP5, SACK1D, SLC17A1, ZDHHC9, UNC50, PKDREJ, SLC30A2, MIF, PHLDA1, HSD17B8, DIRAS1, MMP12, DST, TCFL5, LCE1E, ACTMAP, LENG8, IDNK, CNOT7, MMP13, CLEC2A, COPZ1, TNIP1, OR52L1, PTGFR, ANKRD13B, H3C1, ZCCHC13, TEKTL1, FBXW2, NTN3, OR6T1, NNAT, OTUB1, PABPC1L2B, GPR62, KCNK6, NEUROG3, HMMR, GPR153, SOD2, ZNF212, DND1, TBC1D14, C1R, MAP3K4, TXLNA, CPLX2, CHI3L1, VIRMA, MGAT5B, TRAF6, NFYA, SFRP4, WDR26, IGSF9, TSHR, NQO2, CIDEA, IGFBP4, CTSB, SNAI2, CCDC196, AHCYL2, SLC22A5, CTSL, RTL8A

Column: ADVS-9-2105909-s002.xlsx-Table_S5_for_Figure_4c-Table_S4_The_fold_change_p-value_and_adjusted_p-value_of_genes_shown_in_Figure_4c; ADVS-9-2105909-s002.xlsx-Table_S9_for_Figure_7b-Table_S8_The_fold_change_p-value_and_adjusted_p-value_of_DEGs_shown_in_Figure_7b
Caption: much higher collagen type II (COL2) and aggrecan (ACAN) expression (Figure 2e; and Table **S2**)  Supplemental Table 1  Click here for additional data file
Genes (42): CCL5, ADIPOQ, CCL2, LPL, TIMP3, IL1B, FN1, VCAM1, TIMP1, DKK1, SPP1, MMP8, ICAM1, TNC, PDGFA, IL6, CXCL6, MMP1, LEP, MMP13, TIMP4, ENPP2, CXCL3, MMP3, CXCL2, CDH11, IL1RN, PRG4, PPARG, THBS2, SOX9, IL4, IGFBP4, CXCL1, BGLAP, NGF, POSTN, COL1A1, CXCL5, COL3A1, COL2A1, ACAN

Column: ADVS-9-2105909-s002.xlsx-Table_S7_for_Fig_S18d-Table_S7_The_fold_change_p-value_and_adjusted_p-value_of_DEGs_shown_in_Fig_S18d
Caption: much higher collagen type II (COL2) and aggrecan (ACAN) expression (Figure 2e; and Table **S2**)  Supplemental Table 1  Click here for additional data file
Genes (1117): CCL5, TTC8, NRIP3, RNF122, SLC12A8, PRKCZ, CIC, DEPP1, SQOR, AVEN, NOS3, SLCO3A1, DGKD, ABCC3, NPL, MYO5B, TEAD2, DRD1, TPD52L1, DRAM1, DACT3, HSF4, CPXM1, PROSER2, SERPINA5, VIT, RAPGEFL1, NETO2, WNT5A, DLG4, SLITRK6, ITGB8, FGF2, FDX1, PLCE1, BHMT2, SPTBN4, EPAS1, PLA2G2A, FHIP1A, AHNAK2, CEP55, ETS2, CCL28, PON2, SH3RF2, LGALS3BP, CCL2, SLC47A1, EHF, EMILIN2, PER1, SLC2A6, CENPF, THBD, GPX4, DTX4, P2RY11, BICDL2, TTC39C, CD24, NDC80, WNK3, EXTL1, ARHGEF37, LDLR, CILP2, ITIH6, CEP250, FTH1, PI3, EEF1AKMT3, LIMK1, DHRS13, SNTB1, FCMR, JCAD, YEATS2, C3orf80, UNC13D, CDH13, LBP, NR2F1, ADRA2C, ATF3, MSC, TLL2, SNPH, CDON, TH, EIF4EBP1, CIT, LPL, FBXO41, TRIM16, MT2A, COL11A2, UCHL1, PIK3R3, IFI30, ATP2C2, SHROOM2, APBB3, TRIM67, LRATD1, CFAP418, VAMP8, EGR3, ZNF404, STEAP1B, ADAMTS3, NTRK2, ETHE1, VEPH1, RAB33A, SQSTM1, MLLT11, LOXL4, IGSF10, SCUBE3, DDIT4, EFNA1, CD68, SULF1, EML5, CASTOR1, KCTD16, CLIC2, PNPLA3, NT5DC3, G6PD, ITGA10, PTPRB, MEF2C, PPARGC1A, IP6K3, PSD3, ETS1, WDR76, STAC2, LRMDA, CNMD, IL1RN, CH25H, BMP2K, ZC3H12A, FRY, CDH19, HS3ST1, SH3PXD2A, FAP, IL10, SLC2A12, NRP1, FBLN7, H1-2, COL9A1, PDGFRL, CLEC3A, ISG20, RRAD, GPER1, HLA-DMA, KCNMB1, KRT14, SOD2, TIAM1, KCNA6, SLC3A2, KCNS1, EXOC3L2, ISOC1, KBTBD11, MYO5C, TNIP3, SAA1, AUTS2, KCNC4, STAT1, MFSD6, HLA-DRA, RTKN, SESN2, ADM2, SP6, CNKSR3, SOX6, PPP1R3G, CADM3, CLEC18C, FHOD3, CSGALNACT1, PNLIPRP3, ADGRL2, SLC2A13, IBSP, PGF, NACAD, DHCR24, CFB, DSC3, DNAJB5, VEGFC, SLC18B1, PLEKHG4, ST8SIA4, MICB, HUNK, LETM2, DPP4, PPFIA3, DENND2D, DCBLD2, ANKRD37, SLC43A2, KIF20A, KYNU, MMP1, VLDLR, DUSP1, SIGLEC15, STK10, LMNB1, RCL1, CDX1, NR4A3, GOLGA8A, AKR1C3, SRRM3, FOXF2, ITPKB, PRMT6, TMEM51, HNRNPAB, KDM2B, ALS2CL, DMGDH, SLC11A2, EBF1, OGN, MAPKAPK3, SDK2, CYP26B1, TMEM132A, ORC6, CCND1, GNG11, PID1, LTC4S, DNAH11, SLC25A42, IGFBP7, ZBED3, OSCAR, GREM1, CDC50B, PRICKLE1, KCNQ5, NT5DC2, TGM2, CAPN6, HOXA5, ADIRF, ADAMTS16, POPDC3, SLC2A1, MMP8, MEST, JAG1, GFPT2, UBE2C, RAB3B, HHIP, SRGN, CREB5, CPED1, CACNB1, ANKRD33B, CTSK, ATRNL1, SLC2A3, DES, IFNE, TDO2, SLC27A3, IRAK3, PAX1, PPP1R3B, BTBD3, PELI1, USP37, WNT5B, CNIH3, IRAK2, CHRDL1, NEXMIF, MYO1E, SERPINA9, ZNF395, AKR1B15, SCIN, CKAP2, CCL7, OXTR, CCNE1, HPCAL1, ENC1, MMP16, GDF15, NAMPT, GALNT6, CCDC71L, BMP8B, RSPO3, PLAGL1, CCDC69, PILRA, SPARCL1, NLRC5, TNK1, GLIS3, CADM1, TSC22D3, SAP30, NTM, STAT4, ABHD5, STEAP2, FAM111B, C11orf96, ENTPD1, HPSE, ACSL5, WWP2, FGFR2, GDF5, SNORC, SHOX, SIRPB2, PACC1, ADORA2B, RND3, CXCL12, TNFRSF19, CELF6, MMP24, CCNQ, CDCA2, LSP1, CD320, TACC3, CDR2, MMP12, CHI3L1, SLC9A7, PLK2, ETV7, RIPK4, TNNT3, KRT75, KIF13B, NMI, TENM2, COQ10B, JPH1, AMOT, SUGCT, SLC16A9, TPX2, LRRC1, CLEC2B, GPR39, NIM1K, MXD1, GFRA2, PDCD1LG2, CXCL6, SPRY1, C2orf72, GCLM, FADS2, CYTL1, TUBB2B, DHCR7, HSPB6, CENPE, MATN2, IL31RA, ENO2, MKI67, C1QTNF3, NPTX1, PTGDS, MIDEAS, SOX9, ECE1, GAS2L2, SCN1B, ERG, COL4A4, PKNOX2, HOXA13, ITM2A, NIBAN1, CD300A, CD74, IGSF9B, FGF11, SGK1, SLC1A3, SETBP1, OMD, FZD8, COL11A1, RASEF, AGPAT5, ESM1, TALDO1, RBBP8, TMTC2, ACOT7, TBC1D7, LMO4, KLF2, ASNS, SOCS2, IGSF9, KRT5, PRR16, LTBP2, UBALD2, AKR1B1, LMO2, SLC38A4, CYTIP, CGREF1, TFPI2, KCNJ15, IL33, DOK3, RNF150, SPTBN5, RORA, SFMBT2, BEND5, SULT4A1, PCYT1B, CCDC9B, IL4I1, BEGAIN, ANLN, PLCB1, CLEC3B, ITM2C, IL6, ADAMTS18, LANCL3, SLC1A5, YPEL1, BHLHE22, MMP3, CHST3, TMEM132B, ENTPD7, VNN1, MBOAT1, P2RY1, GGH, AVPI1, IL7R, KIF26A, ADCY1, AFF2, VAV3, COL9A3, PPIL1, RIMKLA, ID1, GNPTAB, MT1F, C1orf21, ZNF365, AXIN2, MECOM, LRP2BP, TMEM39B, MALL, FAM234B, GPC1, PPFIBP1, CACNA1H, KAZN, SEMA3B, KCNH1, CASP1, TGFB3, EFHD1, KCNK15, LRRN3, BOC, GCNT3, CHSY1, GPRC5C, EVA1A, SGCA, SYNE3, TGFA, ID3, TNFSF11, SCARF2, STMN3, MRAS, MAP7D2, ANG, CTSH, COL9A2, PARP12, MNMIP1, NDRG1, PIK3CB, AMIGO2, PKD1, NOL3, RASSF2, NBL1, RASSF4, DAZL, ARNT2, C1QTNF1, PSAT1, RELN, MPP2, AKNA, TXN, COL2A1, COLGALT2, SMAD9, HOXA3, G0S2, RAB27B, ABI3BP, ASB13, NHSL1, C5AR2, HLF, ATP8B3, ABCB6, DGKG, MXI1, AKR1B10, ZNF774, CILP, CIB2, PFKFB4, AGT, PRR7, KANK4, RCBTB1, TRPV4, MCF2L, SDK1, SLC39A10, MCUB, HAPLN1, ARK2C, BRINP1, NR4A2, HIVEP1, ARHGEF28, ARRDC3, FGFBP2, CILK1, MILR1, ISLR, PRR5L, HBEGF, PRSS53, ATP6V0A4, GIMAP8, ELMO1, C11orf87, STEAP1, GLT8D2, PIGW, TNFRSF11B, CTSS, WTAP, MOXD1, MELTF, SOX17, DOCK2, DACT1, RNF128, LACC1, PLEKHH1, ACSL1, CD36, RAP1GAP2, IFIH1, STK39, TNFAIP6, ACAN, COXFA4L2, FBXO32, PLD6, PCDH1, MFGE8, MKX, FREM1, SLC7A5, WSCD2, FNDC1, PDGFRB, ANKZF1, IL36RN, PIK3IP1, EPHB3, SORBS1, GOLGA8N, RTN4RL2, ADAMTS1, FHL1, MMP17, FTL, NRCAM, CXCL3, PROCR, SLC22A3, FZD9, PLCD1, XYLT1, C3orf70, CRTAC1, S1PR3, PDK3, PER2, PLPP3, MTHFD2L, ADRA2B, NFATC2, RAB20, PEG10, TBC1D9, PGBD5, TRIB3, HSPA12A, CYP7B1, GAB1, AEBP1, ALDH1B1, CCL20, TCAF2, CSPG4, BNC1, FAT2, ADAMTSL3, CES1, AFP, PITPNM3, AOC2, LAMC2, PRR11, KIF14, TET3, CBR3, DCHS1, ANKRD44, KCNN3, HSD11B2, CCL8, PECAM1, VSIR, ANGPT1, MGP, ID4, THRB, LAIR1, CRISPLD1, RENBP, CPM, EREG, ERRFI1, CHRDL2, PLA2G4A, CLGN, ARL4A, FOXD1, NEFL, JARID2, TMEM62, CLEC18A, MYORG, RARRES2, PIAS2, IL33R, MID1, MAP3K8, S100A8, NEBL, DCLK3, SYT12, CSF2, KCNJ2, NTNG2, SCG5, GCNA, PRL, FRMD4B, GPR155, GLUL, KIAA0930, PTX3, EGLN3, PLEKHG1, CEBPB, IGSF3, ARAP3, KITLG, MGARP, PREX1, NKX3-1, SYNPO, NUSAP1, LRAT, MGST1, PTPRJ, B3GNT7, TCF7, COXFA4L3, CAMK2N1, PHGDH, KCNQ3, SERINC5, CD163L1, RHOU, PAMR1, RHOB, TOP2A, SCUBE1, MDFI, HOMER1, FAM180A, CSAD, ZFP36, APCDD1, SLC16A1, MELK, GPRC5A, TOX, ITGA9, CPNE7, GALNT18, DDIT4L, ADORA1, WFDC1, TKT, HMGA2, SCG2, EPM2A, HAS3, CMPK2, ASPM, S100A2, UNC13A, LIMK2, GJA3, MYLIP, NKAIN1, SLC44A2, TK1, NAV1, MGLL, MTUS1, NRK, PENK, TIMP1, MAPRE2, IL36B, ENPP2, PCDHGC3, SEMA3C, TGFB2, RGS4, ATP6V1A, NDE1, CD82, EFNA3, RSPO2, CPZ, SHC4, MT1H, TXNRD1, PODXL, MLLT3, RAB11FIP4, RFX5, CD163, TMEM8B, BID, DTD2, PRELID2, GK, ROS1, OBSL1, ITGB4, PXYLP1, C1QTNF8, SLC8A1, SH3BGRL2, SPNS2, SRGAP3, PABPC1L, CHAD, FABP3, TRIM9, TWIST2, SQLE, SERPINA3, PPP4R4, ANKRD1, IGFBP5, STAB1, ELFN2, AQP3, PIP5KL1, CLSTN3, LZTS1, CHST2, URB2, DDO, KY, DNAJB9, PRRT2, KPNA2, LRRFIP1, SLC8A3, SLC22A4, SMOC1, PRKAA2, SMOX, GHR, NQO1, PAPSS2, VGLL4, CD99, CRISPLD2, DGAT2, CRABP2, FAT3, SEL1L3, HSPH1, ZNF185, IL1B, CXCL5, ANKRD16, PRDM1, FABP5, GSTO1, LAMB3, A2M, TMTC4, KCNMA1, ZSWIM4, FOXM1, SOX8, EPB41L3, GRAMD2A, RNF144A, CABP1, ARG2, SHC3, SCAI, FAM162A, PDZD4, MAFB, POU2F2, ATP2B1, LARGE1, KCNK5, FIBIN, NFE2L3, STAC3, IL24, AFAP1L1, QSOX1, STRIP2, PIEZO2, RASGEF1B, ARHGEF2, FAM216A, DIO2, CTPS1, INPP5D, TUBG1, APLN, CXCL2, CTHRC1, SBSN, MMD, HCAR1, ASPN, LRP8, CALB2, CFAP96, SLAMF9, ZNF608, TRPA1, NDNF, CKB, C3, GATA6, TNN, FOXQ1, CERS1, S100A1, SCARB1, SCRG1, BET1, TFR2, MANF, CLEC18B, PPP1R1B, SLC40A1, PRXL2A, MEOX1, RIN1, FZD2, CCSAP, TIGD2, SYBU, SOX5, NOTCH3, IL16, HLA-DQB1, CCR1, FXYD6, IL15, MATN3, RGCC, ANGPTL2, ABHD12B, SLC6A7, CREG2, EPHA2, CKS2, ADGRL4, GNG2, CAMK1D, TRPV2, NEDD9, GPT2, AQP9, CSTB, BEST4, PGD, LRRTM2, IL20RB, ADAMDEC1, CCDC184, FGFR3, MFSD2A, CLIC6, ADTRP, FADS1, NKX3-2, FOS, GIMAP2, GASK1A, CSF1, S1PR1, CADPS2, COL27A1, PCLAF, GPSM1, WWC3, PPP1R3C, DKK1, STK26, TMEM150C, NDP, SLC38A1, SLC25A36, PTGER4, LCNL1, MTHFD2, PPFIA4, CXCL1, TSPAN2, NMB, EPYC, CHRM4, ULBP1, MAN1A1, LRRN2, SLC7A2, HRH1, RUNDC3B, EGR1, CXCL13, KHDRBS3, MFAP3L, PTPRZ1, COL24A1, EXT1, ANGPTL7, ECT2, CHRNA3, WWC1, SMIM5, IL15RA, OSTM1, NEURL1B, IL7, FAM13A, MMP9, PPP1R3E, ENPEP, LONP1, MUC5B, EPB41L2, MATN4, PGAM2, GPR146, IL13RA2, STARD9, SESN3, ABCC4, TENT5B, SPTLC3, SLC20A1, RAPGEF4, GSAP, DDIT3, SERINC4, THBS4, CXCL8, ADAMTS5, FMOD, FAM20A, HERC3, PLEKHA2, RUNX3, DLX5, FDFT1, NRN1, NR4A1, HLA-DRB1, SH3BP2, ERFE, PRSS35, ADAM23, LDB2, PCDHGA7, TNFRSF21, EPHA3, KLHL4, RTN4RL1, RFX2, CHADL, FRZB, FAM124A, KIF4A, DDX41, ANKRD6, IRF6, GPCPD1, PDZD2, MCHR1, ATG9B, SERPINB2, TET1, ACSL4, SHISAL1, SPATA13, NTN4, TMEM204, PTH1R, UNC5C, PMP2, PFKP, SEC14L1, ANGPTL4, ST3GAL6, HEG1, CDK1, FICD, TMEM138, IFNGR1, HCK, PODN, TENT5C, ZNF385B, QPRT, GCH1, ZSWIM5, EDNRB, CLDN14, LAPTM5, L1TD1, STMN1, DNER, ARL4C, ITGAX, LPXN, CYB561A3, ISM1, SNX32, IL36R, HSD11B1, APOD, S100B, FMN2, SPTBN2, KDM6B, ELF3, AKAP19, ZDHHC2

Column: ADVS-9-2105909-s002.xlsx-Table_S7_for_Fig_S18d-Unnamed_5
Caption: much higher collagen type II (COL2) and aggrecan (ACAN) expression (Figure 2e; and Table **S2**)  Supplemental Table 1  Click here for additional data file
Genes (245): ASPA, IFI44L, SLC2A13, PODN, VAV3, DHCR7, BCL2L11, FGFR2, MMP16, BMF, MMP10, ABCB4, XYLT1, DNAJB9, PDE1C, OSR2, STARD4, APLP1, DKK2, PPARG, PRDM1, PLIN2, IL36RN, CYP51A1, RICTOR, ZSCAN31, KIAA1755, ADRA2B, VPS13A, GCNT4, IVNS1ABP, ID1, IDI1, BRIP1, SLC22A23, CYGB, LRRN1, AGT, DBP, BST2, EMILIN2, SHC3, CYP19A1, NTN4, JUP, ABHD12, ABCA13, OLFML1, ECRG4, OLFML2A, GLIS3, HDHD3, NLGN4X, PAPLN, IL1RN, MALL, CRLF1, OAS1, SLC16A6, LCN2, FOXQ1, GFRA2, GDPD2, GALNT16, GJA5, SLC4A7, COL10A1, KIAA0040, NPTX2, ADAM33, NAV3, IGFBP3, CRTAC1, CNTN1, KIF26B, RASGRF2, NRCAM, SCAI, FABP3, BTAF1, FBN2, COL15A1, CD36, CPXM1, ERFE, LDLR, LINGO1, RGS4, COXFA4L2, TREM1, MYBL1, CLEC3A, CAV1, HLA-DRA, IGSF10, UTRN, CPED1, CCBE1, MAFB, ATP2B4, IFI27, GLIPR1, PDCD1LG2, TSHZ2, DIAPH3, MSMO1, TENT5C, CDK6, HAS2, FXYD6, CILP2, MET, RNPC3, PNLIPRP3, MX1, MYPN, CYP24A1, COTL1, FOXP4, SELENOP, UBASH3B, ACKR4, GAS7, GPX3, OXTR, PPFIA2, TM4SF1, TENT5B, PDE5A, CFD, SYT12, PANK3, STMN2, TTC39B, PITPNM3, EPHB1, APOE, LTBP2, SEL1L3, SLC22A3, CHRDL2, CDCP1, NOS2, KRT14, MMP11, CD109, ANO5, NPTXR, SFRP2, SHANK2, BCAS1, ADSS1, SACS, KLK4, DHCR24, OAS2, COLEC12, SPP1, SIK1, ABCC9, SPARCL1, IGF1, HMGCS1, SERTAD4, FAT2, STS, ADAMTSL3, PLEKHG4, SERPINB5, KRT16, TMTC1, CRYBG3, NTN1, KCNN3, JPH3, RASEF, ID3, SEMA7A, RSAD2, SYTL2, ARHGEF6, SCD, SCN2B, NR1D1, ADGRG1, HES1, DDX60, FOXF2, IL36B, SEMA4D, SNTB1, ABCB5, PMEPA1, IL31RA, CELF2, KCNQ3, PDZRN4, COMP, NOX4, CPE, TMEM59L, NBEAL1, LSAMP, LAMA3, FNDC1, TRAF5, SERPINA1, ABI3BP, ENPP2, MEGF10, ALPK3, ITGB3, ATP8B1, HGF, RASL11B, KANK4, TIMP3, SORBS2, CACNA2D1, NDP, MME, MEST, CEMIP, TFPI2, ANGPTL5, IFI44, GRIK2, ATP13A3, NMB, TTN, IL13RA2, ANKRD1, C2, CREB5, GBP1, TJP2, LTBP3, ADAMDEC1, INSIG1, FGF5, MCAM, PRUNE2, MMP3, RAB3B, THBS4

Column: ADVS-9-2105909-s002.xlsx-Table_S8_All_DEGs-Table_S8_All_DEGs_for_each_tissue_component_of_the_NPX-treated_miniJoint_as_compared_to_the_non-treated_control
Caption: much higher collagen type II (COL2) and aggrecan (ACAN) expression (Figure 2e; and Table **S2**)  Supplemental Table 1  Click here for additional data file
Genes (1070): ZDHHC20, CCR1, LRRC31, CHMP1B, SELENBP1, VSTM2B, SPNS2, C19orf47, HBE1, KRTAP5-10, BRAT1, FCMR, NTMT2, GTF2H5, VBP1, MDM2, IER3, KRT14, PIP4K2A, PDCD4, NKX2-6, MRPS26, TMEM240, CFAP73, RASSF1, PIGF, RHOA, ACLY, PPDPF, LYRM7, LPIN1, PLEK, ADH5, PLPP5, MOB2, IL12RB2, ATP5IF1, FCGR3B, AGPAT1, BMAL2, XCL1, AGO2, C11orf21, SMLR1, TSLP, TPSAB1, ABHD16B, CCNH, ARHGAP42, IFNG, SLTM, ACO2, PCBP1, TRO, CNGA4, PSAP, CORO1B, GLIPR1, AP5B1, SBK3, C22orf15, REEP1, ZFP36L1, AKR1C8, TMEM88, CDHR5, CIMAP1B, CIDEB, SAMHD1, OR2M2, OR1N1, GBX2, LBHD1, AQP6, MDGA2, ZACN, CCDC89, MXRA8, CLU, NEK1, PUM2, NFIX, CTU1, MFSD11, UXT, PTPRO, SPIN2A, SAMD15, PASD1, LANCL2, B3GALT2, ANKRD37, SIRT7, TPM2, SPDYA, MON2, ABI1, SERTM2, CENPT, RAB23, DNAAF3, PKN1, BRI3, OR2B11, FAM163B, RUFY2, PSMB1, MLLT6, SSTR3, RXFP4, EHF, GJD2, LPXN, COPE, RBM4B, IRX2, ZNF443, HSPBP1, DALRD3, RALB, ATP5F1A, GRINA, LALBA, OR8D2, UBLCP1, IYD, CCDC73, MZF1, MAMLD1, OBSL1, EQTN, CEP162, C1S, ANKRD12, SPRR3, NDUFB8, PLEKHD1, MEP1B, ARPC5, RHAG, PLEKHO2, DNASE2B, TTC32, OGG1, FABP4, KBTBD12, MESP1, IMPDH2, ATP6V1F, MCRIP2, MED25, AASDH, FFAR3, CHCHD7, FHIP2A, SEMA3A, MTMR8, ACP4, SULT6B1, PLBD1, ACADVL, ZNF439, HYCC1, COX7A1, TOPORS, GRPR, MEX3B, TTL, GFM2, PSMB11, HSPA1A, IFNA14, EEF1B2, TXK, CCDC152, ADGRB2, ZNF676, PLAAT3, LIX1, SDCBP, C22orf23, MBL2, RTP2, CEBPB, P2RY14, MT1X, DCN, MRNIP, ABCC9, TMPRSS12, AP1G2, GTPBP6, DGKB, ZBTB18, STAM, SKI, COMMD7, RNF152, TNRC18, PLAC8, ATOSA, MMP24, LIN28B, ALDH8A1, TMEM150C, RAB5C, SOS2, TKT, TMEM270, IFI44, SCN3A, EEF1E1, NOCT, BCL2L15, ARRDC2, RPF1, RCVRN, COX17, UBE2D3, WARS1, CERS1, PEPD, BTD, CHCHD10, COX6A1, COL28A1, CX3CL1, KRT7, FADS3, CLPS, CYP1B1, C1orf56, SLC7A6OS, RNFT2, C10orf95, INF2, SPINK5, TMCO5A, RAB10, SRPRA, COASY, ADGRL4, TLE5, ALKBH5, B9D1, TSLIG2, TMEM140, ARTN, ANAPC7, VIM, POU1F1, MTERF4, MSMP, ACTB, ASPM, ITM2B, LIPE, SLC51B, NFE2L3, TEAD4, PYHIN1, IRAK1, HCN1, GPR82, REEP4, MCM3, CRHBP, HSP90AB1, MT1E, WDR83, TFAP4, GOLGA7, PPM1N, ANAPC10, GALK2, GAL3ST3, ANHX, STK33, GYS1, PLK5, ELOA, GCNT4, ZNF808, CTRL, NUDT4, OTULINL, POGLUT1, ING1, ARMC6, CTSO, SPICE1, UBE2D1, RABAC1, NUCLEOLIN, CMSS1, GAPDH, NIPAL3, CD1C, TMEM64, RNF169, SSTR5, KCTD12, OR51B5, KRR1, MAP3K10, CYBB, POLR3H, DDTL, CYGB, ACAN, BBOX1, ALPK2, FTL, NOC2L, CD48, SERPINF1, RPL35A, ZNF844, TUBGCP4, ZNF260, RPL14, NWD2, PITPNM1, C22orf42, FAN1, GNA13, FBXO17, GDAP2, C16orf78, ASB12, OR4X1, NTN5, CRLF3, NT5DC2, CTSE, GMPPB, SCD, CRIPT, FBXO16, C12orf76, P2RY10, DGKQ, TIGIT, PPP2R3C, PCDHA3, FGFRL1, USP50, ZNF703, CHST8, CD207, HNRNPU, MAX, FFAR2, LDHA, PRPF31, TIPRL, ATG7, MAPK8IP3, ATOH7, CHI3L2, KBTBD11, AQP7, FTCD, AADACL3, TDRD1, HMGCLL1, YBEY, AMZ1, RPL37, CHST12, FAM76B, PYROXD1, EBNA1BP2, SAR1B, ERFE, TAS2R5, GIMAP1, MT1M, ICMT, C11orf58, KLK9, EHBP1, TSC22D2, GLT8D1, GRIK2, SCRIB, SPATA31A1, TNFRSF25, CNEP1R1, GCFC2, POLR1G, LRFN4, HTR1F, BOK, RDH14, UQCC3, SKOR2, H2AC6, FBXW4, RXRG, MLNR, TLR6, BCCIP, GPR33, RPSA2, VAMP7, DYNC1LI2, NRROS, DHRS7, DLG4, TBC1D26, FCHSD1, ODF4, CLDN18, CYREN, HDGFL1, DENND4A, MAFB, GARIN2, TNS2, HNRNPH1, FKTN, ZNF814, RPAIN, GTF2E1, RPP25L, PLPP1, OR4F17, LPL, BOD1L2, TNFRSF1B, SPHK2, ZNF416, FOXJ1, GPX1, BEND5, ST7L, S100A6, ZNF708, FLRT1, KLRG1, GUCY1B1, BTG1, TMEM38A, AKR1C1, OR6K2, MRGPRD, IRAG2, RBM43, SCAF1, HTRA2, EFCAB5, GNPTG, CYB5R1, CCNL1, MTMR10, PIGB, H2AX, XRCC3, POLRMT, NUTF2, MRPS18C, OR14J1, ALKBH1, DONSON, KLHL35, RPL19, PTGR2, VAT1L, COL8A1, WDR74, TACSTD2, DCUN1D5, AGTR2, GPC1, PRRT3, CIB1, TBL2, SRPK2, COL6A2, DNAH7, RAB9B, DBN1, NAPB, CRAT, SNCA, NCEH1, CFHR1, CAPN6, HSPB7, KCNG2, AKT1, ZC2HC1C, RPE, DPP7, SEMA4F, ARMC5, UBA52, CLCN7, TFB1M, CCDC163, NRDC, DUXA, BBIP1, CCDC127, MMP13, KCNK3, IQSEC1, MXD3, SDR39U1, ELMO3, APOM, DUSP28, RPL10, NIF3L1, RPS6KC1, HEXIM1, ANKLE2, AHDC1, PGD, KRTAP19-2, FAM120AOS, PHF21B, SYNE3, COPA, CBX8, SLC25A23, AP3M1, EFNA3, HTR6, PCDHB10, RPL32, PHKG1, PRSS23, ITGA2, TULP4, DIPK2A, ZAR1, PPP2CB, DDOST, RPL13A, SAMD5, CTPS1, PTMA, RSPH6A, RAB27A, GARIN5B, COX6B1, TPH2, ZFAND6, COLEC11, NAA60, SESTD1, SLC1A4, GJD3, DCTPP1, GPR101, PARP15, PCGF3, ACAP3, TMEM259, SPTSSB, PTRH1, SPAG7, MRGPRX3, F9, HCRT, LRRC24, RPN1, HSPA8, TMOD1, SACK1C, TUBB1, RFWD3, VPS4A, RAMAC, ANAPC2, OR51E2, GRIN1, PRKACG, PFN1, NARS2, OR6B3, KXD1, RBM10, RBP4, OGN, RPL7A, HHLA2, CWC27, PPIE, CFD, KIF14, DZIP1, CCDC196, GLI4, ZBTB12, ARMC1, DYNAP, USP27X, PLA2G12B, INAFM1, ORMDL1, GEMIN8, CD81, INO80E, RPS15A, HMGA2, MTREX, EXOC1, BTN2A2, FBXL13, ARL6IP4, CYP3A4, PCDHGB1, RPS18, IRF9, NTMT1, HARS1, PTCD3, USF2, MPC2, CCDC88B, AZIN2, COL1A1, POR, STUB1, UBL4B, OR8H2, TSR1, C1orf115, ARMC3, TRIM55, ZNF444, SMARCD2, HSPB6, GLYATL3, PEX1, MRGPRG, ADIPOQ, SMAD4, BAG3, GBE1, SQSTM1, PCYOX1, KRTAP5-6, ADIRF, ARHGDIG, IZUMO3, UTP14A, DGUOK, DERL3, ZC4H2, SCARF2, SPEF2, DMXL1, SOCS5, PDCD2, PLIN4, CNTN6, TIAL1, WDR1, GPAM, HSPB1, LSMEM2, RFC1, FTH1, G0S2, LTBP3, DCSTAMP, HMBS, ZBTB24, CLNK, RASA1, CDC6, BTBD6, CEP128, LIPK, SLC9B1, FADS1, HMGCS1, OR4P4, UNC5C, CRYAB, ENPP6, STAT1, CMTM4, VEGFD, KHDC3L, AMZ2, HDAC5, CYP7A1, PCK1, CCL7, PCDHA1, ATN1, ATE1, FADS2, C1orf162, IFNA6, ELAVL2, KIF11, SLC25A22, MBD3, SNAPC5, PHLDA3, ZBTB25, SLC5A7, CTSD, TUBB6, TNFRSF1A, ROS1, WDR97, MAT2A, TTPA, OTUD7A, RACK1, SERPINE2, THAP3, HSD17B2, CASP10, CCDC59, TBC1D23, TPR, CALHM5, UQCRFS1, DFFB, KDM4E, TRIM13, RPL29, FZD6, SERAC1, PANX3, COQ3, CA13, A4GNT, DKK3, PPP1R3D, NR1D1, ZNF836, PROX1, CCND1, SLC16A10, B3GNT9, TBCK, MMP15, CYB5B, TMEM265, AQP8, MACC1, NPAS3, RAD17, OR2A4, ME1, MVD, BRICD5, ADCK5, PNPLA5, SNAI2, CDKL4, NUSAP1, SRR, LRRC57, USP51, KLK14, PRKAB2, SDHAF4, MSC, UGT8, NKRF, C17orf78, RGS4, NDUFB11, TAAR6, TUFM, MC1R, TPD52, CLMP, ARG2, ENO4, PAK1IP1, CH25H, GALNT1, FASN, TMEM9B, PSMB7, TMOD3, CLVS1, OR10G2, AK4, P2RX7, MRPL52, BABAM1, REEP5, FOCAD, HGD, EFNB1, MEA1, BUB1B, RGS9BP, APOE, TOGARAM1, BLCAP, EEF2, TXNDC8, CALHM6, HNRNPAB, UPB1, CPA3, ASB16, EGR4, ANXA5, MANBAL, LRP10, IGFBP3, TXNRD2, S100PBP, CDKN2C, ZNHIT6, IFI6, TRIM8, THAP11, TCF15, NPL, HDGFL2, RNASEH2C, OR1L3, EOGT, SPOCK1, SNAI3, JSRP1, CXCL17, SUPT3H, NAP1L5, RPS2, TMEM200A, AGPAT2, UBQLNL, TTC8, ARL15, PLD5, NUCB1, TTC19, PRELP, HSPA2, PSEN1, PTPN21, CTSK, RXFP1, ENTPD8, METTL21C, NLN, ACACB, TMEM106B, MAMDC2, OR2W1, DGAT1, THEM6, MS4A12, PPP1R1C, NR1H3, MSI2, GABPA, ZNF253, GDI2, OTX2, SOD2, DNAJA1, SSTR4, ZFP36L2, EEPD1, PRCD, MRPL30, HMBOX1, VIPR2, JMJD8, PNPLA2, ARHGEF39, B3GALT6, NIPAL1, DHX9, ERI2, YWHAG, STYK1, SLC48A1, RAB14, CGB1, GPATCH4, C7, ANKRD34A, PPM1K, KRTAP13-3, TFE3, UBE3A, MKKS, KIAA0232, SIX1, PTPMT1, FBXO36, NUDT10, DHCR24, PNMA1, STARD10, RPS16, ADAM9, NPAS1, RPL13, MBNL2, TXNDC9, TMEM205, CDCP1, FAM169A, SUMO2, ATP6V1C2, RTBDN, TRAPPC10, AKR1C3, GUCY1A1, ENKD1, RPL26, TRIM41, KLF15, TLL1, DGAT2, EEF1A1, KRTAP10-10, RLIG1, TCP1, INSIG1, GPD1, PABPC1, EPAS1, RIOK1, PLIN2, RNF186, GDF9, SAP18, ATP5PF, CNR1, CDH3, PPEF1, ZCWPW2, OR5D16, OR5H14, ARHGAP19, ST8SIA1, ACSL1, DZIP3, COX20, ALX1, CIMIP2A, DND1, MCF2, WFDC10B, ABCB11, THUMPD2, LUC7L, ITPK1, CMTM8, C5orf52, AP4B1, FBXO42, DCAF8L2, TICRR, CCDC157, LGALS3BP, FBXO8, LYZ, EBPL, FCN2, RNF6, HEMK2, MGST1, KLF6, C4orf33, VSNL1, DTWD1, SELENOP, KRT23, RPL4, ANAPC1, NETO1, VPS28, LAPTM4B, WDR73, UGT1A9, SPOPL, ENO1, TNFSF4, EXOG, PLEKHB1, RAF1, DNAJC27, VKORC1, SLC3A1, TMC6, MTG2, RGS22, RAB17, POLD2, OR13H1, GATA5, CPNE7, MUCL1, MYL9, NAA40, CALR, ACAA1, TM9SF3, PLIN1, ARSK, EPS8L2, PLEKHA1, LDLRAD2, ATP2C1, CANX, ACP5, AGXT, TMEM258, TAF6, TMEM71, AOPEP, PPP1R13B, CD14, KIAA1614, PRSS35, C1QBP, LGI4, SPARC, ZKSCAN2, CYB5A, OR5T1, SULF1, RNPEPL1, ALDH3A1, SPDYE5, ZNF292, LRP1, POLR2H, FGFBP1, SLC22A9, UBE2T, ACTG1, EXO5, METTL5, ATF4, OR5V1, SYNM, WDPCP, SEMA3B, IL24, GRHPR, PDCD1, TMEM202, CEPT1, SYNGR2, DDN, CA4, CITED2, PSMA7, SLC1A3, SYCP3, ADAMTS8, MAPK10, WFDC12, AOC3, HSPD1, ZXDB, ZNF679, KBTBD13
